Source: Rummagene, which extracts columns of genes from supplementary tables. Genes are given as human symbols even where the study used another organism, and not in the table's order.

Genes (9): BIRC2, BSG, CCND1, CYLD, FOXO3, PIK3CA, PTEN, SOCS1, XIAP
Column: cells-08-01492.nxml--Direct_Indirect_Targets
Caption: increase in capacity of repairing DNA damage, and the trigger of apoptosis by miRNAs (**Table 9**)  MiRNAs associated with therapeutic resistance in TNBCEIF4A2DicerLZTS1DCTDSTMN1UnknownNLKVimentin, E-cadherinSFRP1PTEN, PDCD4SGPP1AKT1, RAD52CDC27RAD51BRCA1CIAPIN1

Genes (12): BRCA1, CDC27, CIAPIN1, DCTD, DICER1, EIF4A2, LZTS1, NLK, RAD51, SFRP1, SGPP1, STMN1
Column: cells-08-01492.nxml--Targets

Paper: PMC6953059
